Paper: PMC7453253
Gene lists read by software from the paper's tables and supplementary files (Rummagene). Names were converted to human gene symbols, whatever the organism studied; row order is not kept.

Column: MI2020-7835284.nxml--Cytokines
Genes (12): IL10, IL13, IL17A, IL18, IL1B, IL2, IL27, IL4, MIF, MMP2, PPARA, TSLP
